Paper: PMC4372129
Source: Rummagene, which extracts columns of genes from supplementary tables. Genes are given as human symbols even where the study used another organism, and not in the table's order.

Column: main.nxml--Genes_or_proteins
Caption: For KRAS-mutant cancers, a host of synthetic lethal interactions have been uncovered and characterized (**Table 2**)  Synthetic lethal interactions in KRAS-mutant cancersPLK1Anaphase-Promoting Complex/Cyclosome (APC/C)ProteasomeTBK1STK33SNAILTAK1GATA2Bcl-XL/MEK
Genes (6): BCL2L1, STK33, PLK1, SNAI1, GATA2, TBK1
